Paper: PMC10550939
Gene lists read by software from the paper's tables and supplementary files (Rummagene). Names were converted to human gene symbols, whatever the organism studied; row order is not kept.

Column: 41598_2023_Article_43932.nxml--Bird_ID
Caption: 15 (34.8%) were positive for haemosporidian DNA in organ samples (Eurasian magpies (Pica pica) 13/**2**  Feather DNA concentration and PCR results from confirmed haemosporidian infected dead wild corvids in 2018 and 2019BrC10C37C13C6C12C14C35C33C31C5C20C11C34C42C45
Genes (10): POLR3F, CDK5RAP1, POLR3E, CD82, MIEN1, C6, C5, POLR3G, C12orf57, SUPT20H
